Source: Rummagene, which extracts columns of genes from supplementary tables. Genes are given as human symbols even where the study used another organism, and not in the table's order.

Genes (14): IL5, CXCL9, IL2, MMP3, IL6, IL17A, MMP9, TIMP1, MMP2, IL4, CXCL10, IL10, CXCL11, ICAM1
Column: v1.xml-Table_4-Unnamed_0

Paper: PMC11442144
